Paper: PMC11633529
Gene lists read by software from the paper's tables and supplementary files (Rummagene). Names were converted to human gene symbols, whatever the organism studied; row order is not kept.

Column: ADVS-11-2407967-s001.docx-1-Construct
Genes (30): ACTA2 BMP6 BMPR1B BMPR2 CCN2 CDH2 CLDN6 COL1A1 EP300 FN1 GAPDH GNAQ ID1 ID3 ID4 MMP2 MMP9 SMAD1 SMAD2 SMAD3 SMAD6 SMAD9 SNAI1 SNAI2 SOX2 TGFB1 TGFBR2 VEGFA VGF VIM
